Gene lists read by software from the paper's tables and supplementary files (Rummagene). Names were converted to human gene symbols, whatever the organism studied; row order is not kept.

Genes (9): C7, SUPT20H, C9, C2, C3, C12orf57, C4A, C5, C6
Column: 41467_2025_57931_MOESM8_ESM.xlsx-Figure_4a-c-Unnamed_34

Paper: PMC11914533
